Paper: PMC11017673
Source: Rummagene, which extracts columns of genes from supplementary tables. Genes are given as human symbols even where the study used another organism, and not in the table's order.

Column: 40001_2024_Article_1777.nxml-Table_1-Unnamed_0
Genes (6): CCL2, CCL4, CCL5, CCR6, CXCR3, GAPDH
